Paper: PMC6640718
Source: Rummagene, which extracts columns of genes from supplementary tables. Genes are given as human symbols even where the study used another organism, and not in the table's order.

Column: antibodies-08-00033.nxml--Antigen
Caption: channel types expressed in solid cancers are depicted in Figure 2 and listed in **Table 3**  Main ion channels expressed in solid cancers, with their role in tumor biology. Ion channels are indicated using the HGNC (HUGO Gene Nomenclature Committee) classification. Cancers are indicated using the acronyms as follows: BC, breast cancer; PDAC, pancreatic cancer; CRC, colorectal cancer; LC, lung cancer; HC, head cancer; PC, prostate cancer; EC, esophageal cancer; GC, gastric cancer. Firstly, voltage-gated potassium channels are reported, followed by calcium-activated potassium channels. For each channel, it has been indicated whether it is an early biomarker (eb), which allows early detection of the cancer in a noninvasive way and thus the secondary prevention of the cancer; a prognostic biomarker (pb), which is a clinical or biological characteristic that provides information on the likely course of the disease and gives information about the outcome of the patient; or a tumor marker (tm), which are proteins that can be elevated by the presence of one or more types of cancerPotassiumKCNH1KCNH2KCNA3KCNA5KCNQ1KCNQ5KCNMA1KCNN4KCNC4KCNJ3KCNK5KCNK9SodiumSCN5ASCN9ACalciumCACNA2DCACNA1HCACNACACNA2D3ATP2C1ATP2B2ORAI1ORAI3ChlorideANO1CLCA1CLCA2CLCA4CLIC1CLIC3TRPTRPM8TRPM7TRPA1TRPC1TRPC3TRPC4TRPC6TRPV1TRPV4TRPV6
Genes (5): ALK EGFR ERBB2 FOLH1 PCYT1A

Column: antibodies-08-00033.nxml--Name
Genes (38): ANO1 ATP2B2 ATP2C1 CACNA1H CACNA2D2 CACNA2D3 CLCA1 CLCA2 CLCA4 CLIC1 CLIC3 KCNA3 KCNA5 KCNC4 KCNH1 KCNH2 KCNJ3 KCNK5 KCNK9 KCNMA1 KCNN4 KCNQ1 KCNQ5 ORAI1 ORAI3 SCN5A SCN9A TRPA1 TRPC1 TRPC3 TRPC4 TRPC6 TRPM7 TRPM8 TRPV1 TRPV4 TRPV6 TYRP1
